Source: Rummagene, which extracts columns of genes from supplementary tables. Genes are given as human symbols even where the study used another organism, and not in the table's order.

Genes (10): ABCA1, ADIPOR1, CARD8, CASP14, CDKN2A, CDKN2B, DHRS9, DUT, EIF1AY, VAMP3
Column: fcvm-05-00047.nxml--Gene
Caption: of two proximal ANRIL transcripts altered expression of ADIPOR1, VAMP3 and TMEM258 (60) (see **Table 2**)  ANRIL-Regulated GenesANRILCDKN2ACDKN2BADIPOR1VAMP3C11ORF10DUTEIF1AYCASP14ABCA1DHRS9CARD8

Paper: PMC5968182
